Paper: PMC2360209
Source: Rummagene, which extracts columns of genes from supplementary tables. Genes are given as human symbols even where the study used another organism, and not in the table's order.

Column: 6603512a.nxml--Unnamed_1
Caption: caspase 1 and BRCA1, were underexpressed in all four lesions with reduced FHIT expression (**Table 3**)  Cy3/Cy5 ratio in FHIT and/or breast cancer related genesMedian value for all genesMedian ratio for all genesAPAF1BADBAXBCL2 (probe 1)BCL2 (probe 2)BIRC5CASP1CASP10CASP8CDC2COX7A2LCFLARFADDFASFASLGIL1BIL1RNATMWWOXAKT1ARBRCA1 (probe 1)BRCA1 (probe 2)BRCA2EGFRERBB2ERBB3ERBB4ESR1MLH1MLH3PCNAPGRSRCTNFTP53
Genes (31): ERBB4 CASP10 BRCA2 IL1RN COX7A2L CASP1 WWOX APAF1 CASP8 PGR ERBB3 BAD TP53 ESR1 BIRC5 TNF AR MLH1 PCNA ATM ERBB2 BAX CFLAR IL1B FAS EGFR MLH3 AKT1 FADD FASLG SRC
